Paper: PMC10172764 (part 1 of 7)
Gene lists read by software from the paper's tables and supplementary files (Rummagene). Names were converted to human gene symbols, whatever the organism studied; row order is not kept.

Column: LSA-2023-01962_TableS4.xlsx-GWAS_Experimental-REPORTED_GENE_S
Genes (40): HSPA12A CYP4A11 RCN1 JAZF1 PTCH1 PTDSS2 ANK1 MAST4 KLHL29 TSPEAR GCK PKD1 MCC FBRSL1 CDX1 MC1R BRD3 INAFM2 WNT1 ARID3A RFLNA CLYBL ARHGEF25 PIEZO1 PLEC ADAMTS13 BMP4 PKP2 TMCC2 ZNF469 ZHX3 MPRIP BMP3 NDUFA11 P2RY2 RALGDS GAK C11orf21 KCNQ1 RASAL3

Column: LSA-2023-01962_TableS4.xlsx-GWAS_Experimental-MAPPED_GENE
Genes (66): ADGRD1 MIEF2 NDUFA11 FIBIN SLC34A3 BCAM ANAPC2 TRIM47 JAZF1 TMCC2 GALNS FADS2 TSNARE1 MAST4 SCARF2 LAMA5 MAPK8IP3 ARID3A COLEC11 RPL3L TBXAS1 HGFAC C11orf21 DBN1 FBRSL1 FGFR3 WNT1 GAK ZHX3 NXPH4 CLYBL PKDCC P2RY2 DNM1 TNNT3 GJD3 DOCK6 CDX1 ZFR2 MCC RFLNA TSPEAR NFIC KLHDC7B RXRA KLHL29 AMZ1 PKD1 HSPA12A GALNT9 CHADL MC1R CAMK2B MPRIP PLEC BMP4 LRRC8A BMP3 MXI1 BRD3 IGSF9B TBX21 HHEX CYP2A6 PIEZO1 RASAL3

Column: LSA-2023-01962_TableS4.xlsx-GWAS_Experimental-UPSTREAM_GENE_ID
Genes (14): PLCB2 NDN PTCH1 DTX3 LBHD2 SNX10 NKX6-3 ZNF469 TRIP13 MEGF6 SHH MAP2K3 NYAP2 KCNT1

Column: LSA-2023-01962_TableS4.xlsx-GWAS_Experimental-DOWNSTREAM_GENE_ID
Genes (16): RHCG STUB1 INAFM2 ZFPM1 GLIS3 ANK1 CCND1 L3MBTL2 CAMSAP1 CRIM1 KCNJ12 NKD2 EXOC3L4 RCN1 ARHGEF25 TPRG1L

Column: LSA-2023-01962_TableS4.xlsx-GWAS_Experimental-SNP_GENE_IDS
Genes (65): CHADL HSPA12A MC1R TBX21 JAZF1 ZHX3 HHEX TSNARE1 ARID3A ANAPC2 ADGRD1 GAK NDUFA11 TRIM47 LAMA5 PKD1 KLHL29 CAMK2B NFIC PKDCC FADS2 RXRA GALNT9 NXPH4 PLEC FIBIN WNT1 IGSF9B DNM1 MIEF2 CYP2A6 TSPEAR MXI1 GJD3 MAPK8IP3 LRRC8A DBN1 CDX1 TNNT3 PIEZO1 HGFAC P2RY2 MCC DOCK6 MAST4 FBRSL1 TMCC2 FGFR3 TBXAS1 RPL3L ZFR2 SLC34A3 BCAM BMP4 GALNS MPRIP BMP3 RASAL3 COLEC11 C11orf21 CLYBL KLHDC7B SCARF2 BRD3 AMZ1

Column: LSA-2023-01962_TableS4.xlsx-GWAS_ZDNABERT-REPORTED_GENE_S
Genes (226): VHL RP1L1 PLCG2 LMAN2 C11orf21 CHMP4B DAO HSPA12A SLF2 RALGPS1 PMS2 CRH SLC39A4 CLYBL ALPK3 BMF RBFOX3 CPXM1 PTDSS2 PCSK9 FAM53A NEUROG3 LIPG GCK GFRA1 AHNAK UBR3 DRD2 HBM CSMD1 HHIPL1 CHRNA2 ZHX3 MAPT RRAS2 ADAM19 TMPRSS6 TRAF3 NCS1 SRP14 SLC25A37 WNT1 NDST4 MC1R TTC13 HMGA1 EVI5 TPPP MPHOSPH9 EXOC3L4 RBL2 BRD1 PEMT NDUFA11 ASTN2 PRODH KCNK3 RALGDS CEP68 GOSR2 KLRK1 CCND3 RASAL3 POP7 SIGLEC5 HEY2 STXBP5L B4GALNT3 DMAC2 B4GALT2 PAX7 EXOC2 ACSL1 GABRA5 ACE COL27A1 MST1 SERP1 INS SMAD1 GPR35 ZNF710 BMP8A HABP4 CDKAL1 IGF1 ADCY5 MAPK8 BAG6 TCF20 MTPN FLT3LG HLA-DQA1 CXCR2 PIGQ RBM38 CAPN2 MSRA OXSR1 ZMIZ1 BCL3 MAPKBP1 TNFSF14 FUT2 FBXL18 ABHD12 CTU2 APOLD1 ZFPM1 PTTG1IP ZC3H7B TNS1 CHST12 PPP2R5A PRDM15 IL2RA NFASC ICAM5 DHRS3 ABCC5 PGAP6 DPEP1 IQGAP2 LRRC74A SBNO2 TNC RUVBL1 SYNDIG1 PDCD5 SLC22A1 PLXNC1 BMP4 GGT1 ZNF273 MCC KIF1A SPSB1 MGMT GATB CDX1 IGF2BP3 TMCC2 PITPNM2 SORCS1 PRKAR1B AFAP1L2 CEBPE PLEC LARP4B FANCA SLC2A1 GAK GTF2IRD1 EP400 AKAP13 KCNH2 SHISA6 P2RY2 QSER1 MACROD1 ZNF469 ACSF3 TSPEAR NR1H3 CDH4 IGSF9B RELA LDAH MAN2B2 BCAS1 ZNF507 BMP3 KLHL29 MAST4 ANK1 BMAL1 KANK3 LRRK1 ARID3A ZFP36L1 UBE2E3 RCN1 KCNQ1 ASCC2 PTCH1 SMYD3 AXIN1 PCGF3 BRD3 PTH1R RMC1 RREB1 NKX2-3 PIK3CD HLA-A RAB6B CDKN1A OPRL1 ELN ANO2 UBE2I INPP5E CLIP1 FLNC JAZF1 IFRD2 CCL25 MPRIP ADAMTS13 PTPRD ILRUN H1-3 MNX1 DNAAF1 CYP4A11 FBRSL1 ARHGEF25 PKP2 ERMP1 VEGFA CD247 HLA-B KLF13 PGAP3 ERICH1 PKD1

Column: LSA-2023-01962_TableS4.xlsx-GWAS_ZDNABERT-MAPPED_GENE
Genes (370): PDIA2 CHLSN ALPG PNPLA2 H2BC7 B4GALNT3 INPP5A PCGF3 CAMTA1 HOXC4 CAMSAP2 VHL ILRUN INSR FGFR3 NFATC4 OPA3 PITPNM2 GAK ACSL1 NR1H3 GPR35 THAP8 AFAP1L2 DPY19L3 AKAP13 ZNF778 KDM4B WDFY4 PPFIA2 PTPRF MC1R AOC1 GSTM5 NACC1 TNFSF14 FUT2 KCNK3 RAB6B ADGRV1 CWC27 RPH3A KLC1 CCDC57 HDGFL2 BICC1 CXCR2 AGAP1 UBE2E3 CUBN LDLR MGMT SLC34A3 ABCB9 MAN2B2 AXIN2 CSGALNACT1 ANKS1A IGSF9B NFASC KLRG1 PGAP6 HMGA1 SFRP1 IFRD2 PTPN1 RELA TEKT5 MPRIP DOCK6 FLT3LG MST1 FLNC PCSK6 MMP15 LARP4B SLC4A2 GFI1B SLC22A1 BMP4 CISD2 PRKAR1B ARID3A GDF7 NOXO1 BRD3 MAD1L1 LRRC8A SCAP ZGPAT SLC12A5 PTPRD KLHL29 ZNF831 GFI1 SHISA6 GSE1 PSTPIP1 PRKG1 CTU2 FADS2 PLCG2 BEAN1 ABHD12 CCL25 ADAM19 HBM BMAL1 ALX1 CKAP5 IFITM3 CELF4 CACNA1D CDX1 SLC25A37 HHIPL1 PBX1 SLC37A4 ANK1 SH3PXD2A GFRA1 NCS1 PLXNC1 COL6A2 NGEF RALGPS1 PLEC CAPN2 SLC45A1 TFDP1 MYORG FBN3 PFKFB4 APOE RP1L1 PGAP3 DAO MED24 CAMK2B COL27A1 OXSR1 GGT1 CLIP1 DNAAF1 LIN54 RMC1 KLF15 SLC39A4 ULK4 DOK7 CYP2A6 TPPP PKD1 NFIC IER2 TERT MGAT1 RBL2 TUBB3 GIGYF2 ATP6V0B WBP1L LMO7 NFATC1 WDR90 NDUFA10 KIF1A DMAC2 EMP2 ANXA5 SMG5 DNM1 FBLN5 D2HGDH NDUFA11 ZFAT LIMS1 ANO2 BOLL GCK SSU72 SSUH2 HSF2BP FGF11 COL16A1 SMARCA4 SMAD7 PAX7 SACK1C PLAC1 TBX15 RUVBL1 NPPC PIGQ ZFYVE21 RAB7A IQGAP2 CHST12 CUX2 MCF2L ZFPM1 OPRL1 PSG4 KANK3 PRDM15 TRIM47 GJD3 ZC3H4 RAP1GAP ARVCF C11orf21 EXOC3L4 FAM53A CCBE1 CDKAL1 HK1 FBXL18 MYBPC3 UBR3 SCAF4 MAPKBP1 PEPD NXPH4 IGF2BP3 STAB1 SYNGAP1 RBFOX3 DPF1 SRP14 RREB1 SHMT2 PTTG1IP NCOA7 KCNN4 AP2A1 KRT32 ASTN2 PRDM16 CEP68 HSPA12A SCARF2 LRP8 DPEP1 CLYBL PLCG1 ALPK3 MACROD1 KLK14 BCAM HGFAC INPP5E TPCN2 SHBG MAPK1 SHARPIN ZYG11A MXI1 TMCC2 LCAT RASAL3 FLT4 CPXM1 TSNARE1 AXIN1 NKAIN1 LOXL1 MCC DBN1 PHF21A AP3D1 ERICH1 DAB1 PDAP1 ADCY3 ANAPC2 BCL3 BMF TRAF2 GATB SSTR5 PDE9A RXRA IKZF1 PKNOX2 SNAP47 MAST4 ACE TRIM66 MTPN COLEC11 BRD1 NR5A1 GATA3 PCSK9 SBNO2 CD247 ACSF3 TBX21 ZFR2 ZMIZ1 LAMA5 GTF2IRD1 SYNDIG1 TSPEAR AMZ1 ASCC2 CDKN1A KCNH2 CHRNA2 CSMD1 CABP1 HHEX WNT1 FANCA TBKBP1 RCL1 SLC2A1 SOBP P2RY2 SPTB MIEF2 FBRSL1 TAFA5 SMYD3 JAZF1 PEMT PHYHIP TMPRSS6 ELN MARK3 SPI1 TNNT3 HOOK2 FIBIN UBE2H ZC3H7B ERMP1 RPL3L CCND1 LDLRAD4 PRODH TEAD1 ABCC5 UBE2I ADCY5 ZFP36L1 TBXAS1 BMP3 CROCC2 S1PR4 SMAD1 ZHX3 SSBP4 KLF13 IQCJ-SCHIP1 TTC13 ADGRB1 LIPG MAPK8IP3 ATG101 MSRA LRRK1 KLHDC7B RBM38 CABLES1 ATG16L2 PKDCC CHADL CCND3 GALNS

Column: LSA-2023-01962_TableS4.xlsx-GWAS_ZDNABERT-UPSTREAM_GENE_ID
Genes (93): HDAC11 COMP IGF1 SPATS2 CYP26C1 SHH PCBD1 SCGB1A1 NCOR2 FAT1 MEGF6 HS3ST6 A4GALT NEURL1B CHMP4B SND1 H6PD COQ8A FADS3 ACSS1 NUDT14 TACC3 AP5S1 GDF7 MYEOV ZNF367 TSLP PUS1 NPC1L1 CBFA2T3 DTX3 ZNF469 CDKN1B C4orf36 ICAM4 S1PR4 TACC2 PTCH1 TEF TSC22D2 IRF4 ENG LIPG TIMP2 LMAN2 SHANK2 POP7 NUCKS1 NKX6-3 VEGFA RRAS2 ELL TMEM201 EEF1A2 TSPAN9 SMAD7 CPSF2 PWWP2B GRIFIN TRIP13 RASGRP1 CUEDC2 SLC7A10 BMS1 ZMIZ2 SEMA4C PTH1R PAX2 BMF EPC1 KCNT1 ARPIN OSER1 CALR CEBPE MAP2K3 PPIF FOSL2 DRD2 STAC2 ARSJ RFX3 FLI1 ZNF423 POP4 E2F2 DPY19L3 DNAJB6 NDN NYAP2 RUNX3 LBHD2 TRAF3

Column: LSA-2023-01962_TableS4.xlsx-GWAS_ZDNABERT-DOWNSTREAM_GENE_ID
Genes (96): FKBP8 COPB1 HLA-DRB5 NKD2 ANK1 NUDT3 ARHGEF25 FBXL20 UGT8 TOB2 STUB1 EXOC2 ZCCHC24 MBOAT1 SUPT3H RGS14 ASCL2 EIF5 PPDPF SPSB1 KCNH3 DDX56 PPP2R5A VSX1 NR3C2 CCND1 RAD23A PPIA PLEKHF1 FGFR3 PTPRN2 SLC7A8 MAFB SCARB1 L3MBTL2 TM2D1 CDC42BPA LEP DLK1 MSRB1 LDAH WDR36 UBE3C CEBPA LFNG AHNAK DUSP1 PDCD5 PLB1 GPC1 EP400 AFF1 BUB1B LGALS3BP GLIS3 ID3 MAVS UPF1 NCLN ZFPM1 RCN1 ZNF710 ACSF3 BRF1 CRIM1 NDST3 HEY2 TPRG1L CYP26A1 HABP4 FBLN2 CCDC12 MGAT5 ICAM5 KCNJ12 THBS1 SERP1 DYM COL5A1 STXBP5L RBM17 EXOC3L4 BTBD16 AMN ASIP PIK3CD RAB29 FAM178B RAB3IL1 CAMSAP1 RHCG KCNJ1 AK1 EPO APOLD1 DHRS3

Column: LSA-2023-01962_TableS4.xlsx-GWAS_ZDNABERT-SNP_GENE_IDS
Genes (370): BRD3 ANAPC2 MPRIP PITPNM2 RELA SFRP1 S1PR4 RREB1 RXRA HMGA1 ALPG NKAIN1 DOCK6 ADAM19 TBKBP1 TRIM66 SPTB HOXC4 ATG101 CHST12 NACC1 DAO TNFSF14 CAPN2 SPI1 SLC39A4 ATP6V0B PIGQ KLRG1 PLEC ZFAT HSF2BP SHBG SMAD1 FANCA SACK1C FADS2 ZFR2 GFI1 HDGFL2 ADCY3 RALGPS1 GDF7 GATA3 BEAN1 DOK7 SHISA6 PHF21A AP2A1 HOOK2 TFDP1 WDR90 ADCY5 MAPK1 IFRD2 PRKG1 GTF2IRD1 ZMIZ1 MED24 SLC25A37 H2BC7 TRIM47 RUVBL1 WDFY4 LAMA5 COL16A1 UBE2I BOLL RPL3L C11orf21 BMP4 SLC4A2 MAPK8IP3 INSR FLT4 KLF15 LIN54 COLEC11 WBP1L SMYD3 KLHL29 GFI1B SMAD7 NFASC MAST4 IGF2BP3 UBE2E3 CCBE1 GCK CCND1 BCL3 NDUFA10 OXSR1 CACNA1D ZHX3 AXIN1 TMCC2 ANKS1A SLC34A3 DNAAF1 MYORG ALX1 TMPRSS6 MIEF2 KLC1 PFKFB4 SLC12A5 LRP8 SH3PXD2A PKDCC CLYBL NCS1 KCNH2 SHMT2 SYNGAP1 CHLSN CHADL PGAP3 ZFYVE21 BMAL1 AMZ1 ZGPAT DBN1 CSMD1 GIGYF2 KLHDC7B NCOA7 FAM53A ACSL1 CCL25 SCARF2 CD247 CDX1 CPXM1 IGSF9B NR1H3 RAB7A COL6A2 SNAP47 PGAP6 ANO2 SSUH2 PKD1 SCAP COL27A1 RAB6B CTU2 MXI1 LARP4B IFITM3 ATG16L2 MAN2B2 INPP5A MAPKBP1 EMP2 DPF1 TERT PRKAR1B ZNF831 MMP15 PLCG2 CAMTA1 PAX7 PTPN1 RBL2 APOE MC1R CCDC57 BRD1 RPH3A PDAP1 GATB LDLRAD4 RP1L1 JAZF1 SLC2A1 HGFAC THAP8 BICC1 MGAT1 ZC3H7B PRDM15 ZFPM1 KDM4B KCNK3 ERMP1 TSNARE1 SBNO2 BCAM PCSK6 ANK1 MCC PDE9A ADGRB1 BMF PCGF3 PHYHIP RASAL3 NFATC1 RAP1GAP PNPLA2 CDKN1A HHEX ARVCF HHIPL1 OPA3 CXCR2 ZNF778 NFATC4 NGEF BMP3 PCSK9 OPRL1 TEAD1 LOXL1 P2RY2 ALPK3 ADGRV1 SSBP4 LRRK1 MYBPC3 FIBIN LIPG AFAP1L2 DMAC2 DPY19L3 AGAP1 TEKT5 CHRNA2 KANK3 LIMS1 PTPRF SRP14 SSU72 PSTPIP1 CABP1 SCAF4 TBXAS1 ABCC5 IER2 CAMK2B CELF4 ARID3A IQGAP2 ELN CYP2A6 ZC3H4 PLXNC1 PLCG1 RCL1 ABCB9 KLK14 SLC22A1 MGMT NDUFA11 FGF11 ASTN2 LMO7 KIF1A IQCJ-SCHIP1 SMG5 NFIC CABLES1 LCAT AXIN2 CWC27 D2HGDH AP3D1 CSGALNACT1 SOBP PBX1 MACROD1 MAD1L1 DNM1 ACSF3 MARK3 TPCN2 CROCC2 FBN3 PLAC1 HSPA12A FLT3LG PEMT NR5A1 SYNDIG1 PSG4 UBR3 ULK4 TSPEAR DPEP1 ABHD12 LRRC8A KRT32 CUX2 TUBB3 GPR35 CKAP5 TTC13 SLC45A1 LOC124906010 TNNT3 ZFP36L1 PPFIA2 NPPC PRDM16 CDKAL1 PTTG1IP ERICH1 GSE1 ZYG11A HK1 FGFR3 DAB1 MTPN CCND3 INPP5E CUBN TBX21 RBFOX3 CISD2 CLIP1 GSTM5 ASCC2 FUT2 WNT1 B4GALNT3 TAFA5 CEP68 MCF2L SSTR5 RBM38 FBXL18 TPPP SLC37A4 EXOC3L4 SMARCA4 PTPRD KLF13 FBRSL1 ACE FLNC NXPH4 CAMSAP2 STAB1 ILRUN TBX15 LDLR GFRA1 PRODH RMC1 NOXO1 PEPD SHARPIN GGT1 KCNN4 PKNOX2 MST1 GAK HBM AOC1 ANXA5 GJD3 FBLN5 IKZF1 GALNS PDIA2 UBE2H AKAP13 VHL TRAF2

Column: LSA-2023-01962_TableS4.xlsx-GWAS_ZDNABERT-500-UPSTREAM_GENE_ID
Genes (1296): H4C12 PLTP PROZ TEX261 MTIF3 ZNF423 HBEGF MIPOL1 CIROP SKI OR5B12 PSMA6 TPSB2 NEURL3 HAX1 ASPDH EGLN1 EPB41L2 MYT1 DYNC2H1 OSM DIP2C CHRNA4 C4orf36 RILPL1 GPR20 CLEC10A LBP SSTR5 SHANK1 PRMT6 CDK12 CTRB2 ZCCHC24 TMEM38B TRERF1 TCL1A HDAC9 OR10AD1 HSFX2 WIPF1 YDJC SLC12A2 LAPTM5 FOXA2 PLA2G2E HSBP1 GCGR C1QL4 TAC4 SLC22A11 BABAM2 CDK5RAP3 TSLP OVOL1 RPL13 FERD3L KRT4 EDN2 LONRF1 NKX6-3 FN3KRP TCP11 PTPRH CYP1A2 SAA1 TNFRSF10A PCNX3 IL17RC IL7R NDRG4 NDRG1 BRD4 DPH2 LRRK1 RORA FBXW4 WNT9A HDDC2 GFRA1 DNAH7 WNT1 COL8A2 PAIP2B YTHDF1 CRLF2 RIDA PELP1 TNFRSF13C DEGS2 TACC3 NAA11 NAGLU FAM43B MYEOV VDR CBX8 KCNJ3 RBFOX2 EMC10 TINCR ELFN1 MYH10 UGT2B4 ZFPM1 MRC1 SMIM14 TEX264 CEBPE PTMA PKD2L1 KLHDC4 NOC2L LRP6 MROH5 SPARCL1 CNPY2 BRSK2 PSD3 INS ENO2 NRTN BCAS1 TONSL CCM2 CFAP65 CDO1 CIMAP1B WNK1 NOLC1 GDPD5 RPAP1 TNFRSF13B SYT10 IL11 MFAP2 COBLL1 KLF1 UTS2 DNAJB6 FADS3 MTAP PGM1 ACHE MUC1 TENM3 SPMAP2 EPHB3 GATA4 FGF23 NUCKS1 RICTOR CRELD2 PLEKHO2 COMP NRN1L GADD45G CDC23 RGS3 SPC24 UBLCP1 NCLN SCMH1 SH2B1 GLI3 CNST SLC15A1 POP5 TMPRSS6 ZNF689 SORCS2 NECTIN1 NDN UROC1 TMEM161A RBBP8 SLC22A16 FOXO6 PMFBP1 AMIGO1 FOXO3 CTTNBP2NL OCA2 BEND3 FTCDNL1 SHANK2 TBX15 ALPL PRKD2 CXXC5 ELL CYP2A6 NKX2-5 GUSB MAP7D1 KIAA1549 ZNF311 TMEM131 IGSF5 SLC22A1 FLT3 MAPK1IP1L RASD1 PLB1 RTL3 PPP1R14C CHST1 EPHA7 WDPCP CSF3R RBX1 WFS1 GLCCI1 HERC4 SNX13 RPA1 NELL1 MVK ACTRT3 FADS2 ERLIN1 IQGAP1 ZNF596 PDS5B NR2F2 STUM GPRC5B BCAR1 IER5L IFITM3 CD300C MRPS18A CNKSR3 SND1 OR8U3 HLA-DQA1 MAIP1 TNFRSF11B NPR3 QARS1 DOCK7 DYNC1H1 DUSP1 VEGFA DYNC1LI2 CCDC85C PSMB11 MED18 SH3RF1 SKOR2 ST8SIA3 C1orf159 NFIL3 CSNK2A1 LMX1B ATP8B3 SQOR NIPAL1 OTOL1 BARHL2 POC1A CACNA2D2 KCNJ1 SLC9A9 MLXIP RASGRP1 PADI2 MED27 ONECUT1 ZC3H7B AUH IDUA SYNDIG1 PUM3 ERBB4 VIT SMAD7 PLAGL1 PHF13 OLFM1 HERPUD1 HYAL1 BMS1 SPI1 CEBPD WHRN FAAP20 ADRB2 PABPC4 TFAP4 NFIA SAXO4 HTRA1 KCNN2 TM4SF4 PAX4 TREML2 TFRC SERPINA6 MYT1L ADCY3 VMO1 AP5S1 PNMA6F CCAR1 FBXO7 NDUFAF4 CYP1A1 MICU2 WFIKKN2 KRT78 FADS6 RNF168 LGI2 TPSAB1 CLMP GPR35 TMEM212 DYSF CYB5B SERPING1 CCDC88C LRRC75B NNT PBX3 UHRF1 CDC42BPB VPS28 GMNC SASH1 HMGN4 TFAP2B TTC9B TSPAN11 MAP1S PABPN1L LIN54 SPATS2 MAP3K7 ABCA1 LINGO3 FOXI2 MEAK7 ZBTB7A NPTX1 PTCH1 SLC25A19 FAM171A1 GDF7 SERPINB9 HBQ1 PTPN20 ZNF287 CALCB FOXD1 NLRP8 MXD4 AFG1L HNF1B MCAM TGS1 ALG10 ZNF793 IGF2BP2 R3HDML GPAT4 PDP2 ITPR1 EMP1 MYOF ZFAT NFATC1 LSM3 THBS2 SPRR2B ASTN2 CEBPB ST3GAL5 CFL2 LOXL1 NAB1 KCNF1 SH3PXD2A SH3RF3 LY6L SYN2 ZNF277 POLD3 CBS FBXW12 RGS14 SIRT6 CCDC9B ETV6 MAPK4 CXCL8 IGSF9B RIMBP2 APOE AP1S1 TEX15 ILDR2 CD28 HDAC11 PLCB2 PRR5L GPCPD1 FASN PRDX5 EVI5L NUDT14 WNT7B SMAD1 SPMAP2L RUNX3 IL20RB LNX1 EMP2 CALR MAP2K3 GHRHR RSPO2 HHIP CDCA3 RP1L1 CHD2 ZNF346 CKB MDGA1 CIMIP6 TIMP2 DEFB127 RILPL2 AXL TENT5A SEPTIN9 KLC2 H3C1 CRYBA2 GBX2 CYP26C1 FZD2 TRIM8 KCNK17 ASRGL1 ELP6 NANOS2 PCIF1 CST8 ADAM2 AKTIP SPRTN DDIT4 PIEZO2 CACNA1I NEBL BOK ZNF396 CD164L2 RASA3 PAX8 PIGQ WNT4 PTGER1 NOC3L MMS22L GNA12 IL13RA1 POLR2M COX19 TMEM200B LUZP4 TCF15 LDLRAP1 ZCCHC14 LRRC8E CADM1 N4BP1 POFUT3 HBS1L HS6ST1 CRIPT IRX1 CEP43 RRM2 DENND3 ELAVL2 ZC3H7A VIPR2 CLDN24 COLGALT2 KRABD1 CHAF1B ARRDC2 MAP2K6 GRIPAP1 TSPAN9 ARID5A CPNE7 ARHGAP1 SCGB1A1 GSTA3 CTTN TCERG1L PSD4 IGSF21 POU3F2 CTSB FAM163B TRAF3 ZKSCAN5 FGFRL1 CCDC40 GPAA1 MED30 PIEZO1 MFSD2A YWHAZ SMU1 CATSPER3 PTF1A YKT6 PALM3 FCGR2A LCN12 GABRG3 OASL PXMP4 FOXR2 OTOGL FLI1 UBAP2 IRS2 MAMLD1 PLXND1 TRMO NPPB SNTN SLC44A5 SACK1C VPS37D NCOR2 TTC34 ETS1 EN1 SMOC2 CDKN1B FAAH TACR2 FASTKD2 GYPC RAMP1 WDR1 HLX RMI1 KMT5B CD34 APOB TMSB4X PIWIL4 VWF BCAM USP9X POLE2 C20orf204 CELF2 CDH15 OR4A5 GRHL1 SLC1A7 SLC4A7 CCDC71L CILP2 SPRY2 UBIAD1 ZNF285 VIRMA GFRA2 RBM48 IL12B HOXD13 VPS26A SYT5 MFGE8 CBX4 PDGFRA HYKK CYP26B1 PSMD13 YBX3 KSR2 COL2A1 SMIM19 TSC22D2 FGFR2 IRS1 MVB12B SNAI1 TMEM154 VTA1 C9orf43 JCAD NPC1L1 C5orf52 DMRT1 HES7 HCAR1 RANBP6 OSER1 GSG1L RCOR1 SYN3 GRP F2R BRD3 RRAS2 ADH1B ARPIN KLF3 C1QTNF12 ZNF469 UBL4B GALNT9 NAT14 TRAFD1 MOB2 PCSK6 CARD11 KCNS3 SLC1A5 IGF2BP3 ZCCHC13 RARRES2 RSPO3 SLC4A9 RAB20 TSPO PRDM2 KLF2 PGP FAF2 RFX3 TBCA NUCLEOLIN PPP1R9B OR8B2 LPAR1 SCUBE1 ZNF778 SP7 TUBB4A SMIM38 RORC FAM50B MACO1 TDRP ADH1A KCNN3 PIK3R1 LBHD2 VGF CYP2W1 SLC28A3 ASB7 A4GALT CTSH CASR CDK11B DAND5 GSC2 SLC25A5 ACBD4 C22orf31 TPM2 THAP1 CDK2AP1 PHF7 CNTLN TMEM132E FTH1 MN1 CPS1 ALDH2 GSAP RAB19 PCBD1 PEPD IRF4 EPC1 EXOC3L1 SEMA4A CACUL1 TMEM40 SENP7 PAX5 FRMD4B LMNA FAM89A ARSJ CCR7 GMCL1 MRPS30 TCF4 CLNK SKAP1 TANGO6 FOXP1 SPO11 SERPINA10 DNAAF5 PSMA1 POP4 ADH5 TSC22D4 KCNMA1 KLK10 SLC2A10 CROCC2 FGFR4 CD109 CMIP IFNAR1 SLC7A10 ACKR3 HOXA7 FBXL17 KANK3 PHC2 GNA13 SLAIN2 CORO1B RGCC HMG20A IFTAP OTP EEF1A2 TMEM151A SMAD4 ZBTB14 SUOX FBXO32 DPEP1 KCNU1 DGKD MEGF6 LMO2 SPRR2G LHX2 VSIG8 PUS1 CD40 SEC14L6 TBC1D4 POU2F2 SEL1L CYP11B2 SCAND3 NKX6-2 UCMA ME1 MTA3 COL1A2 JPH2 UBXN2B CLCN7 PRRX1 ATXN10 VSTM2B KIT CD180 PAX2 RAMP3 PSMA5 CNTN1 FNDC1 KLHL29 FOXC1 FKBP7 ELF4 MAP3K14 LIPG TSTD3P FCN1 KCNA7 SMIM1 DUSP22 EMX2 NTN1 ERBB3 HEMGN SIK3 AQP12A COX4I1 GDI1 DPY19L3 MROH6 COL11A1 TMEM187 ANKS1A SAYSD1 CDKAL1 FAM149A TSHZ1 H6PD TUBA3C CHID1 GLS2 SLC45A4 C19orf12 SP9 RELN NSG2 PHGR1 ITIH3 ANKFN1 KLF12 HOOK1 ST8SIA6 STRBP DOCK1 RPS11 TICAM1 NATD1 PSMG1 LCORL THSD7A BDKRB1 USP15 PRSS55 PMPCA PCP4L1 FOXE1 SERPINA12 MCF2L DRC11 TMEM250 LEMD3 TWIST1 GMCL2 CHRM2 LRP5 DACT2 ADGRG6 MED13L IQCE CCR6 COMMD7 CD200R1L BATF3 LARGE1 FOXS1 DMRTA2 LTBP2 OPRD1 IP6K1 TLE4 GPHB5 LY86 SLC7A5 ZNF438 HOXC13 GGH WDSUB1 RBFOX1 HPSE2 PLAUR CHCHD7 USP36 WASHC3 ZNF316 CD248 RNASET2 SMAD6 CHMP4B CYP2C18 FIGN C10orf90 PRELID3B PPP1R3B KLF16 DTX3 CWC27 PPY SNX29 MST1R SULF2 ALKAL2 ZMIZ1 DAGLB SBNO2 NIPSNAP1 PRDM8 LUZP1 GBGT1 H2AX CALML3 CYP11A1 FKBP6 TNKS2 COMMD1 LIMS2 SHH GCK TMEM119 FETUB PRAG1 FGD2 ZNF132 NLRP12 PLPP2 KCNT1 CD69 RANBP3L CPN2 SPSB1 CXCR4 GIP CFD HS3ST6 ZBTB46 AGR3 CLEC18C FLNB CCNE1 TRIB1 DRD2 BMF LPCAT4 STX7 OCRL BLOC1S4 ICAM4 GH1 LRRC3C PRSS16 CYP2S1 CLP1 MASP2 POU2F3 TBX20 SLC6A9 EPPK1 TRIB2 TRMT112 SERTAD1 MLXIPL GFI1B KNTC1 WASF2 TACC2 GOT1 CHST2 ACSS1 GALNT12 CCL17 NARF PSMD3 DAB2IP CCZ1B CDC5L F7 PRR12 TIMD4 ZER1 CFHR4 INSIG1 IL15RA VPS37C IFITM5 TERT MUC19 ENG PDE2A LAMC3 TFAP2D ARSA SNX7 C17orf58 RMI2 COQ8A ZNF283 HIVEP3 CPSF2 PPP2R2D DHX35 CD93 SEMA4D CRIPTO3 SNX10 TMEM235 TRIP13 DIXDC1 SNX19 CD52 UGT2B15 LEPR H4C8 CLYBL C1QL2 RAB11B IL1A EPHA2 RIBC2 GNA15 UBE2Q2 ARHGAP39 GLIS1 CUL3 CXCL6 PRPF31 UTS2R ICOSLG ACADS LTO1 PCBP3 PLA2G15 MEF2D GBF1 TLE5 SYT14 ZNF784 ZNF792 MEI4 CD276 ZNF367 RASGRP3 NCOA2 TNIP2 PRF1 SPATA33 FOXC2 SF1 LOXL4 STC1 TGDS KLK6 UNCX EMILIN3 PRSS8 STK35 TMEM201 ZNF800 RETN TMEM91 NEURL1B SENP8 CHTF18 SLC2A11 HRK CLEC16A DPYSL5 SVIL TSHR FCER2 EXOC2 PWWP2B APOC3 EEF2K RXRA GRTP1 USF2 ACOD1 EXOC6B SLC37A1 NBPF3 KLF9 TANK SPMIP7 CITED4 SERPINB7 ACSBG1 MCHR1 RD3 KIFAP3 PGF MLN WDR11 RAB7A ZMIZ2 MMP25 TRPC3 ELOVL3 RBBP8NL DIO3 RPS7 FAM120B NYAP2 HIF3A DLL4 MINDY4 FEZF1 CA8 LMNTD1 C1QC TASOR TMEM98 EFNA3 TAF7 VKORC1 CUEDC2 EIF2S2 LDB3 SMIM23 MAB21L4 PCNX1 FAT1 TPO SLC4A1 HNRNPK SLC26A4 SLC22A2 RCOR2 FGF18 ZNF250 APOA4 PPIF SMIM24 CD36 EVX1 FRAT2 PLA2G2A PPM1J SPTBN1 ZBTB38 DMRT3 CHRNB4 SPIRE2 SMIM29 ANKRD9 AKT1 PDIA6 CCDC188 CYREN ZNF512B C12orf43 NID1 TSPEAR OPN1SW DMRT2 PLXNA2 NPIPB6 ICAM1 UBE3B CRYAA TMEM270 HLA-DRB5 IZUMO1 CBX6 RYBP CNTN5 KLHDC10 GCNT4 TYK2 MYO1F SPATA19 UTP14A PTH1R POLR2E PGM2L1 CCDC102A CYP2C8 DNMT3A E2F2 PLEKHA4 SOX8 TEX29 STAC2 SHBG FCGR3A CABP1 KMT5A SPR GRB7 GAGE1 NRP2 CRK ARHGEF25 NOD1 TNFRSF14 RBM17 CLTB WIPI1 C1QB UBASH3A IGIP IGF1 AXIN1 LAMC1 MLLT10 RNF157 H2BC17 UBE2D2 AZU1 RBM38 KIAA0232 AP1B1 BET1L TMEM125 SALL1 PRKAA1 HMGCS2 ERMAP ZBTB42 CSH1 LHB ZFP36L1 ATF5 NFKB1 RTL6 LHX3 RFT1 PHF2 SLC17A9 REEP2 TBKBP1 ASXL2 NEGR1 DGKG CBLIF SORL1 MBP TBC1D22A NR2F1 CBFA2T3 COPS4 DMTN DPEP3 CLEC11A KANK1 NKX2-6 RNMT NKG7 C1orf198 EMSY CRABP1 LPL SLC71A2 GTF2F2 GNLY S1PR4 CCK UNC119B SS18 POP7 TRMT61A POGLUT3 MAFB CLPTM1 AGPAT5 CFAP61 RAB2A NPTXR FUT3 UBE2L3 EFNB3 CELF4 RPS19BP1 ECEL1 TEF ITGB8 MIEF2 MYLK2 KRTAP5-7 WASF3 SEMA4C KIAA1217 LDHD PGGHG GLI4 POMGNT2 LUC7L HAPLN4 CLEC2B BIN1 TBX21 GRIFIN SIGLEC6 AGRN STK25 LINGO1 ARID1B SLC49A3 COL1A1 SUMO3 GPIHBP1 FOSL2 TNFSF13B LMAN2 SMCO4 ZMYND8 OR11L1 MAPK11 RNF130 COL6A1 BSN C6orf62

Column: LSA-2023-01962_TableS4.xlsx-GWAS_ZDNABERT-500-DOWNSTREAM_GENE_ID
Genes (1316): USP19 FOXO1 XPO6 PITX1 SMLR1 NSD1 DLL1 CBLN4 CRB2 BIRC7 DMBT1 RBM25 OLIG1 IL36G TCN1 KLK11 SHLD1 PDZD8 HEY2 SYN3 FGFBP3 SPATA31E1 ZNF335 ADIPOQ ATG4C DBH RGS9 CRYBG2 AREL1 CLEC11A NKX6-1 STX8 APOB POLR3E USH1G C1QTNF8 ADAMTS7 NEK1 SLC18A1 SPR LONRF2 MIER2 PPP2R5A TPSAB1 FHIP2B EXOC3L4 COPB1 CGB3 ANAPC10 HERC2 MSRB1 RPUSD4 CAMSAP2 ZFP1 REXO1 IRF8 GTF3C5 PRSS36 MPRIP FLOT2 INSC CCT2 USP6NL HRG HEXIM1 PTTG1IP ASCL2 SPPL3 CLEC4G ZNF618 SLC45A1 IKZF4 ANK1 RBM17 ATP6V1G1 NAA40 TBCA SDC3 PA2G4 CDKN3 ADTRP STRN4 KIF3C LFNG USP29 EFEMP1 ATXN10 FOXL1 PBX4 CEP120 EFR3B SNRPC IGF2 IL33 COL4A1 SNX24 CEBPE BTN3A2 CYSTM1 DNASE1L3 CDCA7 CYP2C19 PYROXD2 MSI2 CCNE1 HNF4G SND1 DUSP14 ZFPM1 LBX1 GRAMD2A RND3 MRPL28 RNF44 ATG2B BMPR1A KCNJ4 SLC6A17 RGMA TEKT5 C17orf67 TM2D1 ZIC5 ADCYAP1R1 KIAA0232 OASL TDRD15 THBS1 PTPRQ LBHD2 MFHAS1 ATP2A1 PCBP3 STK11 CNEP1R1 ABHD17A AQP1 CASTOR1 TFAP4 NR3C2 KCNQ2 GRM2 DDN CYP2C9 CDH24 RAB12 FST FAR2 UBE2I MUC22 MYNN CCDC136 NPAS4 HABP4 ACTRT2 LRRC4B NKD2 UNCX NOMO3 BRF1 ZDHHC5 C2CD4C IHH PKDCC SLC2A11 SMIM23 ZNF341 S1PR1 TSC22D1 TRAF6 KREMEN1 EN1 GATA2 KLK7 NEK6 ZNF404 GAL3ST1 CTNND2 SLC2A4 SHISA9 DMRT1 OSBPL7 CCNP MPHOSPH6 TBC1D12 DCDC1 RELB TEF CROCC2 ZBED8L S1PR4 FAM133B EIF3CL ELN CAP1 SERPINB6 ASB18 STRN FBXL4 FBXW8 C10orf67 ZDHHC7 PPP2R5E FN3K MKRN3 MKRN1 CDC27 MBD2 CYP26B1 GNAL FKBP1C FGF16 KNDC1 NF2 FAM234A KLHL17 PPP4R3A ELF1 DMRT3 KLF6 MAP2K7 ZC3H18 WDR91 LHX3 TM6SF2 KDM4B KLHL29 KNL1 UBR2 SOCS3 DOCK1 DISP2 POP1 KRTAP5-8 RNF223 WDR27 ZFYVE28 DPEP2 FHL3 SLC22A15 IRX3 HES3 CARD11 MLYCD ZNHIT3 CCDC116 RAC1 SNRNP27 TENT4A CSMD1 PLAC8 WNT6 AHR SEMA3C AHDC1 LRRC43 DNAJC30 FOXK2 FBXO15 C3orf18 EGR1 ADGRG6 HNRNPLL IL12B EDA2R HCAR2 MAP2K2 PF4V1 PITPNB TCF15 FANCC DOCK9 SLC22A12 MMUT HYAL2 CDKN2AIP LITAF DUSP9 UBE2K CAPRIN1 STEEP1 CRIM1 RAB29 CLDN14 PER1 ITGA2B ADAMTS20 VPS37D ATAD2B DEDD2 DCLK1 ASXL2 LGALS1 SERPINA4 OR5B21 FUT6 COL18A1 PRDM13 MTM1 POU2AF2 CA5A DAPP1 CDT1 ZFP36L2 DUSP8 DNAJB12 SP9 RILPL2 CDH16 APBB1IP SOX18 ONECUT2 APOLD1 SRXN1 RRAGB GRHL2 SLC10A4 SRRM3 WNT3A TMTC2 GDF10 IGSF9B TIGD4 SLC25A17 CDC42BPA THAP4 PDX1 ZNF710 TH DUSP1 CSK MYL10 ALDH1A3 ITIH4 NMT1 ITGA4 YY1 SMCO1 N4BP3 IFITM2 ARB2A COPZ2 CABLES1 FOXO3 SAMD10 PFKFB3 UBE2J2 CYP26A1 GCC1 WWTR1 HCN1 SMARCE1 MYEOV ZFP36L1 ID1 SLC28A3 MARCHF2 SEPSECS ZBTB40 F10 EIF5 MORN1 NFKB2 AHI1 WNT7B KLF13 CADM2 CDH22 DPAGT1 SLC39A13 PPARA FGFR3 ADAMTS10 PEMT CCDC12 OSER1 ULBP3 VCAM1 POLR1F AOAH E2F4 ARHGEF25 CDK19 RRAGC TLE4 ZNF16 VCL RPL7 TBX4 SLC22A31 AQP12B ABHD16B KLHL26 TCF25 HOXA9 VGLL2 TMEM135 HAND2 FAXC CYP7A1 RNF212 PXDN CPO AFF1 TNFSF9 TRIM58 IL1B DEFB128 SNED1 IGF2BP1 ARRB2 IL32 RALGPS1 CYP1A2 BTBD16 GPC1 IRAK1BP1 DHRS3 POLR1A COL5A1 EP400 MRPS6 PRTN3 MBOAT1 DSPP CNTN1 AK1 TFAP2B BHLHE23 WDR33 WNT7A TMEM242 FOXO6 CYRIA CIMIP1 USP5 SP4 MED16 PCMTD2 NFE2L3 SDCBP NFIX GPR139 TLCD5 FBXL20 PTPN1 ATP6V1H PLXNB2 C1QB ZRANB1 RAE1 BARX1 AP4E1 PHGR1 DENR SATB2 SDR16C5 COLEC11 CACNA1I PAFAH1B2 IFNGR2 TNFRSF9 BMP7 CAPSL KRTCAP2 SLC60A1 ADH1B KLRF2 STMN3 GSDMA HSD17B4 GLIS3 ACADM RGS14 NDC1 CHRNB3 RASGRF1 IQGAP2 ZFAND3 HTR1A SERTAD2 UBALD2 DYM TCP11 SH3BP2 MAEL VWA8 ARHGAP21 TTLL12 FUT5 SLC30A1 RSPO3 BAZ2B CPLANE2 NGFR C2orf42 HOXC12 ANKRD33 HSF2BP EIF2B2 KANK2 ZC3HAV1L ZFTRAF1 HLA-DRB5 ZNF507 ATG12 GALNT5 MRPL36 DOK2 EXOC6B TBC1D14 SYPL2 EPO SLC22A3 ASL SLC34A1 TPT1 ADH4 TRAF3 UNC5B GPR20 MOB2 TRAPPC3 DLK1 PLPPR5 PDE6D NUP37 PHACTR4 LRRC47 YKT6 STN1 MAF KCNJ12 LDLRAP1 NKX3-2 OR4X2 NDST3 ANGPTL4 BCL3 CXCL6 NLRP5 NEUROG2 KCNK3 EDNRB SPRR2E CREBL2 SKIDA1 CEP72 SPACDR CCDC195 GPC6 PRKAR1A BCKDK PGA3 TSEN15 SUPT3H EGFL7 COQ10B IREB2 CSF3 APOC4 C1orf210 TBC1D13 FOXA2 PAN2 ICA1 NPPC STOX1 CENPM AIF1L CETP SOST F2RL1 NDUFA10 ACAA2 FGFRL1 LDAH GFRA3 GRAMD1A SPACA3 ARPC2 ATN1 EPB41L3 NAXD ATP1B2 CD200R1 ACKR3 TRIM67 ELFN1 GGT1 CBLN1 E4F1 RNH1 OR8B3 LSM4 UPF1 TXK C11orf24 TENM4 IL2RB EML6 PDPN KCNK16 CHST13 GIPC1 PDCD5 RET GNA11 REG4 ADPRHL1 CEP170B TTI2 NTMT1 TMEM106B ID3 CBX6 SCD DGAT2 GFOD1 ZFP41 RDH14 NYAP1 OLFM1 KLHDC7B PURG CYP24A1 MYB EIF4E3 MON1A STOML1 CHLSN WDR87 LAMC2 ENPP7 IRGC NPDC1 CYC1 GASK1A ICAM5 VEGFA WNT2B EPS15L1 DOHH HEYL CPNE7 CTSV APEH CFL1 ADAMTS14 WARS2 CHD7 CRYGS RPGRIP1L HTATIP2 CHMP1A RRP12 ADAMTS17 GAA GMDS SSC5D KITLG ZNF292 PLEC GMEB1 SHFL TPCN2 HIF3A KANSL3 PITX3 LSM7 CST7 AIFM1 RGS7BP SH3GL2 DUSP22 DIPK2A CD248 AXL EDNRA SEMA4A CYP2W1 GNA13 CLDN1 KRT79 MXI1 FAM50A RHBDD1 ALPP NACAD ARID5A PPIF BAHCC1 DNAJA4 CIRSR GADD45G LGALS3BP FAM178B SETD6 INSM1 STMND1 TUB TRPV5 LINGO1 TGM3 LEP RIN1 ATP10B PCGF3 CAMK2B GCDH MLEC CHMP7 SLC7A6 MGAT5 TNP1 CCDC57 POM121L2 AKAP7 ZNF691 DCTD DEAF1 SAMD9 EMX1 SAFB2 MRPL14 DLAT RAX SLC7A5 ACADS TANC2 GPR61 IKZF1 SIMC1 BUD13 PPP1R15A UGT2A1 BNIP3 NANOS3 NLRP6 SRSF4 PLXNB1 SLC12A3 ADGRG5 AP5B1 LYN SH2D4A H4C1 PPP2R2C UBXN2B PRKDC CADPS2 ERCC4 GPX4 HPS5 IGSF21 EDN1 PPIA TM9SF2 WDR36 TMCC1 ZNF184 CPT2 KPNA2 CPEB4 DLX5 IFITM5 LRRC15 COTL1 CYP2J2 FGFR4 FBXW11 CD79B INSYN1 L3MBTL1 L3MBTL2 MARCO ATP6V0B CDA KLHL6 PLEKHG6 SPIDR AP3B1 LARP4B SRM PTPRN2 BUB1B KCNB2 EGFR IDO1 TMEM106C SCUBE3 C20orf203 PIK3CD NTNG1 SYNDIG1 NPS TOB2 GRB2 RASGEF1C DNAH2 CPPED1 RAB11FIP2 SPTBN1 SIGLEC11 FURIN TTYH3 SERP1 ZC3H11B PTPN2 ASGR2 ZNF469 NPTX2 ETV6 ARAP1 NOTCH1 ZZEF1 H2BC15 TLN1 PRKCQ ZCCHC24 NAT16 RIC8A AKAP8 NTM EPHB1 HNRNPUL1 DNAJC22 ARC SP1 IQGAP3 APOL3 GATA4 RCN1 GATA5 ANG YDJC SF3B5 OR10J4 KLF11 ZNF229 CYP2A7 PCP4 HAMP HECTD4 LVRN CCDC42 SALL1 RABEPK KCNJ1 STX2 SKI B4GALNT4 SERPINH1 PSKH1 MCEMP1 ARL3 KCNG2 LMX1B OGFOD3 MON2 MAPRE3 ATP13A2 CBFA2T3 ICE1 ELOVL3 RPN1 MYPN TFE3 ACER2 TBX21 SLC45A4 ARRDC4 CDC37 TRMT61A KLHDC7A VWA3B UBE3C PTCHD1 ERICH1 SEC61G PIM3 ZBTB42 CDK10 FOXS1 JPH3 INPP5E PPP5C TLE3 MAN1C1 CNN2 CD300H FGF8 MMAA STOX2 ENTHD1 TTC33 GCC2 PAX2 TERB1 TOP3A TMEM209 KIF1A HOPX C16orf96 FYB1 FGF5 KCNJ5 THBS2 EPHB6 CALM1 NFKBIA RSPH1 PLA2G5 ORC5 MRPL33 ZNF408 ARHGAP27 GPR152 SPSB1 SLC34A2 ALPK2 SYK CDH8 SDC1 C3orf49 SUN1 ARHGEF3 HDAC4 BRWD1 MARK3 APLN NEUROD2 IRAK1 CCR6 SMIM21 CRELD1 APOC3 CD9 RNF26 CIAPIN1 COX6A1 FAF1 ZNF438 SPATS2L SUPV3L1 LY6H GSTA5 LCLAT1 SEPTIN5 EIF3H CHRDL1 PARD3B CDH2 RRAS CDHR4 PRR36 MSRB3 COL6A1 PRSS56 FCGR3A ACSF3 SH3GL3 EXOSC5 FUT1 STUM GTF2A1 HOXA13 ZNF12 ALPG TRMO NECTIN2 PTPRH VSX1 PLIN3 CHSY1 CAMSAP1 TBC1D21 HEMGN EIF3E COL11A1 PCDHGA1 PLEKHF1 SLC38A4 MAP3K1 FNBP1L APOC1 DMRTA2 PIAS1 STUB1 PHYH NOVA2 GALNT17 GPR180 CBLL1 ZNF678 HAVCR1 TAFA5 PRDX5 TENT5C FNDC1 MARVELD3 SELPLG CFAP45 TMEM18 MDGA1 NCOR2 TTPA KLHDC1 MAD1L1 EEPD1 RAPGEF5 CFAP46 TM4SF4 SLC39A12 HIVEP3 PPDPF TPRG1L FGF19 DDX56 CGB2 LELP1 GALR1 OSTN SERPINA6 ADRB1 CELF5 CCN3 MAVS AGMO TPRKB IKZF3 NBPF3 INO80C FZD7 RAB3IL1 LYZ SH3TC2 CTRB1 TNFSF12 COPS4 CREB3L3 USP46 LRFN5 HNF4A HNRNPA1L3 ZNF275 EPHB2 GPR3 NTNG2 BCORL1 PLB1 TWIST1 HTR3D CAPN8 GGCT KCNA5 CNTN4 ACVR2A MAGEF1 FCHO1 VGF NSL1 SERPINB2 CHST10 STXBP5L ARPP21 WFDC11 PSMA4 SCCPDH JCAD PPP6R3 TPSD1 FGF6 SCGB1A1 ZBTB43 SCARF2 GPR137B RXRA DNMT3B PLEKHA3 POP4 TONSL NFIL3 CCDC88B GNMT CEBPG UBE2G2 GRIK3 PLCG2 SLC7A8 ZDHHC19 GK2 YWHAB TWIST2 EXPH5 CXXC5 IL2RA FLI1 RTN4R LMX1A RASSF9 THAP3 ANP32E PCDH1 TRA2B KCNT2 CLXN OLIG2 IRF4 QSOX2 XXYLT1 RTN4RL1 FAM9C DNAJC1 ANKRD31 UBE2F CFHR2 FBXO22 NUDT3 EIPR1 SHANK2 RGS3 MGMT LYZL1 TMEM185A MYMK RAD23A JOSD2 DPEP1 EHF OXER1 ODF1 AUH CHUK RFC5 TAF1B DNAH1 MANBA NTRK2 C6orf118 MRO SIAH2 NPAS2 SYF2 DNMT3L HIBADH SPP1 CCDC172 ABT1 CACNA1A ZCCHC12 FOXA1 PRDM1 STK17B KAZN SLC25A44 SEMA3G MYO1C TBX3 SIK1 HHIPL1 USP40 ARFGAP3 PDGFRA FRAT1 RMI1 NTRK3 LIM2 SLC22A2 PCIF1 ITPKB ZIC3 TCF7 NKX6-3 NMUR2 HNRNPAB SLC4A9 TSKU HTR1D ANKDD1A ASIP RYBP ZNF580 MCRIP1 PCID2 GLTPD2 BMP2K ST6GAL1 KLHL25 HAS3 CSHL1 TPRA1 HSPA6 MTAP EGLN1 MMAB PMVK TPM1 RAP2C ICAM4 DUSP15 IRF2BP2 BAMBI EPHA7 MICALL2 AMN LGALS3 SMC2 LMF1 SMOX SENP1 NRROS PGM2L1 CACNA2D3 EOMES FKBP8 TPP2 CCDC197 KCNK5 CREB5 FNDC3B CRTC3 FBLN1 NCLN MC5R U2AF1 FADS3 IL36R ALPL WNT5B PRR14 PRKCD HOXD12 CHD6 SMARCA2 B4GALT1 CTDP1 B3GNT2 C2CD4D CEBPA PDE9A TTLL11 CDH4 INAFM2 NFAT5 ZSWIM6 DNAJC27 PPIL2 VKORC1L1 PARN FCGR2A UGT8 CFAP97D2 MAP2K3 EXOC2 SLC35E2B FBN2 ASAP2 CCND1 AHNAK TMEM86B ANKRD24 PDGFA PRR20A SERTAD3 FAF2 ANP32B CTPS1 MAFB PYY ANKRD11 UQCC1 RNF146 ILRUN CXCL12 MPZ MTF2 NUS1 KCNH3 SLC6A15 ROR2 PRSS35 RAB1B SEPTIN10 APOA1 CFAP263 HINT1 TMEM190 NEIL2 FBRSL1 H1-7 CSF2RA EHBP1 SURF6 RHCG HMGA1 FBLN2 COMMD6 ADH7 RAB40C SGCA ACTR6 F7 CADM1 THG1L LUC7L GPR12 SIPA1 SCARB1 SMOC2 KLF15 TRAK1 GRAMD2B CEP55 SLC6A19 GRID2IP
